Paper: PMC5920142
Source: Rummagene, which extracts columns of genes from supplementary tables. Genes are given as human symbols even where the study used another organism, and not in the table's order.

Column: fgene-09-00122.nxml--Gene_Accession_No
Genes (7): ACADS, MMACHC, MMUT, OTC, PAH, PTS, SLC22A5
